Gene lists read by software from the paper's tables and supplementary files (Rummagene). Names were converted to human gene symbols, whatever the organism studied; row order is not kept.

Genes (67): ABCC12, ADAD1, ADAM18, ADAM2, ADAM32, AGBL5, ANKRD36, ATP8B3, CATSPERZ, CCDC178, CCDC42, CCT6B, CETN1, CFAP206, COX8C, DKKL1, DMRTC2, DNAAF1, DNAH8, DNAJC5G, DPEP3, DPY19L2, EFHC1, FAM178B, FAM50B, FSIP2, GK2, GTF2A1L, HDGFL1, KCTD19, LDHAL6B, LRRC46, LYPD4, MEIG1, MROH2B, MS4A13, ODF4, PABPC1, PDCL2, PDHA2, PEBP4, PHF7, PLAAT5, POM121L2, PPP3R2, PTCHD3, PUDP, QRICH2, RIMBP3, RSPH1, RSPH6A, SLC22A16, SMCO2, SPATA16, SPATA4, SPESP1, SSMEM1, STAG3, SYCE1, TDRD6, TEKT3, TRIM69, TSNAXIP1, TTC29, WDR62, XRRA1, ZPBP2
Column: 41598_2022_15167_MOESM2_ESM.xlsx-Co-related_genes-Gene_Symbol
Caption: Supplementary Information 2

Paper: PMC9242989
